Gene lists read by software from the paper's tables and supplementary files (Rummagene). Names were converted to human gene symbols, whatever the organism studied; row order is not kept.

Genes (6): PCDH17, PCDH9, PCDH8, PCDH7, PCDH20, PCDH10
Column: APJCP-21-3677.nxml--PCDH
Caption: A summary of the descriptive characteristics of the included studies has been presented in **Table 1**  Summary of Descriptive Characteristics of the Included Studies (n = 41)PCDH17PCDH10PCDH8PCDH7PCDH20PCDH9PCDHu-PCDH

Paper: PMC8046292
